Source: Rummagene, which extracts columns of genes from supplementary tables. Genes are given as human symbols even where the study used another organism, and not in the table's order.

Genes (211): RGS3, TSC2, CSK, AKT1, KCNQ1, S1PR4, ARAP3, PABPN1L, PTOV1, ANXA11, NUDT16L1, FUZ, MEF2B, NCLN, LDB1, ITPK1, HOOK2, ISG20L2, TP53INP2, KATNB1, C1R, SPRYD3, DPEP3, DPF2, INTS3, ULK1, UFD1, ABCA7, SIGLEC7, RNF166, TRIOBP, ANPEP, WIPI2, ARHGEF1, CABIN1, FAM117A, PHOSPHO1, NPEPL1, NSFL1C, FAM193B, SLC25A11, UBTD1, FRMD8, MFNG, KIAA2013, ATG4B, STIM1, CORO1A, RGS19, ANKRD13D, ATOSB, KCTD2, SESN2, AGPAT1, C11orf21, DPEP2, EPOR, RAB3A, UBE2J2, PSTPIP1, MAP3K14, FOSB, FCHSD1, TSLIG3C, P2RX1, STRN4, CMIP, TEPSIN, SELPLG, PSRC1, DGAT1, DNAL4, TRIM39, COQ8A, HLX, TNRC18, MEGF6, ACAP1, SULT1A1, SH3BP5L, CNIH2, COL11A2, PPP1R9B, KLC4, LIMD2, RNF123, ELMO1, CRABP2, TMEM88, MAU2, EPHB6, SEMA3B, SCARF2, ATP2A1, TANGO2, ARHGAP1, RAPGEFL1, EEPD1, RPS6KB2, CLN6, VPS26B, MADCAM1, TIGD3, ZNF394, ARRB1, TRAPPC14, MROH6, ZBTB7B, CUEDC1, LRRC75A, JOSD1, PANX2, CALCOCO1, CCM2, DEF6, ITGB2, NUAK2, TST, STX10, UNC13D, LTB, BRICD5, KAT8, HDAC7, WDR1, NFIC, RIN3, TIMP2, FURIN, SPSB3, RASGRP2, BORCS8, PARD6A, KCTD13, OPRL1, AGER, SLC9A1, UNKL, ARMC7, PYGM, SLC35A2, ACTN4, CBX4, SLC48A1, ARHGAP4, TBC1D17, C5AR2, PINK1, TRAPPC5, MCAT, MED25, FRAT2, TYK2, TMEM86B, LY6G6C, ISYNA1, TBC1D10B, RRP12, UBALD1, PNPLA2, SFXN5, AP1M1, ZER1, CBX7, NLRX1, PARVG, WDR55, MARK2, BRAT1, C17orf107, PAM16, ITGAL, HAS1, GPC2, PITPNC1, BAIAP3, KCNK7, SPACA6, PBXIP1, NHERF1, RGS14, RNASET2, FES, CIDEB, MAP2K7, LSMEM2, MYH9, C8orf58, PDLIM2, TUBA4A, RCN3, SNORC, MAPRE3, RER1, PADI4, PLCB2, ITGAM, GRK2, VPS37B, TBC1D10C, HNRNPUL1, CTDSP1, LCAT, DGKZ, ZNF692, AKAP17A, RXRB, GDPD3, CLDN9, ADAP1, G6PD
Column: 41590_2019_347_MOESM3_ESM.xlsx-Gene_symbols-m12_n

Genes (137): FBXL20, SETD2, NHERF4, UBN1, ZXDC, RAB37, TUBA1A, TMEM164, HERC1, ZNF587B, CAMK1D, NHSL2, MAP3K15, INPP4A, LRRC4, ZNF652, C10orf105, EZH1, PHKA2, EGR1, IRAG2, TCTN1, MTURN, CHD7, CNTNAP3, CPSF7, FRY, SEMA4D, CD93, SIRPB2, DCAF8, NDRG3, ACP3, ZNF552, XYLT1, KANSL1, CERS2, PLEKHG3, ABAT, RPGRIP1, PRKACA, MTFMT, LYVE1, GDE1, C1orf74, RAP1GAP2, SLC35E2B, PHF24, ARHGEF18, ZNF746, MAML3, PHF2, CFAP45, IGF1R, MLXIP, CAMK2G, NACC2, CTDSP2, SPEN, KLHL18, DGCR2, IQCN, PPP1R12B, NHLH1, XPC, MAP3K3, DGKG, KCNH3, ABHD2, PPEF1, FOXO4, JDP2, WASF2, FAM53B, THBD, FOS, ZBTB47, SLCO3A1, PLXNA2, DEF8, KDM3B, SCAP, TCF20, NSD1, ABCC5, MYADM, UBE4B, MICAL2, RBM33, SOFU1, DIAPH1, PSD4, AOC3, PHF12, SAP130, KMT2D, TMEM81, BCORL1, NRXN1, MAPK13, ZNF592, RELL1, CYB5D1, EXTL3, WDR37, JAML, TNRC6B, FRAT1, SYK, ISL2, PPM1F, VPS39, ARID1A, TRIM8, ZNF66, GARIN1A, KIAA0513, EFCAB12, ASF1B, TRERF1, WDFY2, DAAM2, STXBP5, TADA2B, NCOA6, TIRAP, AP3S2, SETD1B, ZNF341, RAB3D, ZZEF1, CHI3L1, CASS4, BRD3, AVIL, CNNM3, TSPEAR
Column: 41590_2019_347_MOESM3_ESM.xlsx-Gene_symbols-m16_n

Genes (140): SPRR2F, SPRR2E, OTUB2, ADAM32, KCNIP3, PGBD5, CLCA2, KLC3, LEMD1, WFDC3, DIO2, COXFA4L2, PCP4L1, NEURL1B, SFTA2, KLK7, KLK13, CRISP3, SH3GL3, KAZN, HES2, CACNA1C, SERPINB4, ARL14, ALOXE3, KCNJ14, ARHGAP40, FRMD6, GCOM1, TCN1, ZNF114, RNF224, PLEKHA6, ELOVL6, MMRN2, KISS1, STRA6, SLC39A2, DOC2B, CEACAM7, RP1L1, RBP1, PPFIA3, ALPK3, RAPGEF3, HEXIM1, TRIM40, PPBP, IL36A, CNGB1, KRT14, FHIP1A, SACK1C, NRTN, TOM1L2, RAET1L, NEFM, KLK5, SLC5A1, FNDC4, SORCS2, COX6B2, MALL, CASKIN2, S100A7, LYPD5, GLI2, GJB2, MUC22, RNF208, DSG3, RAPGEF5, PCSK5, SHROOM2, ALOX12B, TP53AIP1, PLEKHG4B, ZNF425, SRRM3, IL23A, SERPINB11, AMTN, PPT2, PLEKHG6, IRX6, MTNR1A, PGLYRP4, EPPK1, AFAP1L2, TNNC2, PIP5KL1, FAM3B, RASIP1, TGM5, ADRB2, SPINK6, SLC10A6, RHOV, AHRR, IL17C, ATAD3C, KLK8, ARC, LCE3A, GFPT2, SNCG, SORBS1, AP1M2, PRICKLE4, CYP3A5, KLK14, LHX4, PPP1R3C, USP43, XKRX, MYPN, MAP2, GRIP2, DDIT4L, KPRP, CEACAM19, IL19, ADGRF4, GPRC5D, ANTXR1, TYRO3, PLA2G4E, IL36G, PADI3, TINCR, KLK6, ATP12A, SH3TC2, DLL4, S100A7A, SPRR2G, CAVIN1, TGM1, IL36B, ADAMTS17
Column: 41590_2019_347_MOESM3_ESM.xlsx-Gene_symbols-m17_n

Genes (140): YKT6, ZNHIT1, UQCR10, UBA52, TIMM17B, CHCHD5, PRELID1, FKBP2, UQCR11, MMP24OS, CORO7, DRAP1, UBXN1, OTUB1, ABT1, CSNK2B, COX6B1, MLF2, TMEM120A, SDHAF2, ATP5MG, SH3BGRL3, POLR1H, PDAP1, CISD3, FAM89B, JTB, METRNL, CLTB, DYNLRB1, LAMTOR2, DCTN2, DGUOK, PFDN5, TSR3, UBL5, TMEM208, HDGF, COPE, COX6A1, STYXL1, ELOB, FBXL15, EIF3K, PRMT2, TMEM258, ACTR1A, ENSA, OSCAR, MLX, JUND, PET100, ATF4, HCST, TSPO, EVA1B, CTDNEP1, ACTG1, TUSC2, EIF3I, POLR2J, TSTD1, ALYREF, NDUFB10, LAMTOR4, PLP2, VKORC1, SERTAD3, PSMB6, DCTN3, CD2BP2, SNRNP35, DDT, MRPL28, BCAP31, MIEN1, CYBA, COTL1, CTU1, NAA10, NAA38, NFKBIL1, DDAH2, PSMB4, GNAS, PRKRIP1, NDUFA2, TRMT112, FIS1, ZMAT5, NCF1, SLX9, GPX4, SCNM1, PRDX5, SNX11, PPP1R35, BAX, NOSIP, CCDC159, PMF1, RPP25L, CIB1, SURF1, CDC34, TIPE2, C11orf68, TRIR, COX4I1, TMEM179B, COX5B, ATP5MF, SPAG7, WDR83OS, MCRIP1, RNF181, SERF2, CMTM3, SNRPB, FAM32A, TSSC4, TMEM11, RAB4B, STARD10, PSMD4, PFN1, SLC67A1, EMP3, TXN2, SLC66A2, SEC13, TMEM205, NRGN, MSRA, NSMCE1, ATP5ME, RABAC1, C19orf38, COX8A, TRAPPC1
Column: 41590_2019_347_MOESM3_ESM.xlsx-Gene_symbols-m18_n

Genes (105): SCAMP4, TOP3A, YJU2B, CCDC57, H3C4, CARD19, HMCES, CFAP20, SIRT2, MPP1, EWSR1, ZDHHC5, SEMA6B, SGTA, UBR4, U2AF1L4, ELF4, TXNDC11, MICAL1, AXIN1, GGA1, ZMYND15, FUS, NAIF1, C19orf25, CDK11A, NPHP4, PHF1, MECP2, SLC39A13, NXF1, BET1L, SLC35B2, VPS37C, PHF13, GIGYF1, GMEB2, FZR1, NCAPH2, KDM5C, VDR, ZNF710, METTL25B, UBOX5, OSGIN1, ITGA5, ACSS2, PCIF1, GAK, ESRRA, BCKDK, NRBP1, TIMP1, NRF1, GNL1, TNIP2, ATP6V0C, ZDHHC19, ZNF263, ARID3A, EIF4H, PPARD, FAM131A, MED15, SAFB2, GUCD1, USF2, SF3B2, FBXO46, RAB35, ABR, MEF2D, SRSF4, DAP, NMRAL1, ATG9A, POR, APBA3, POLDIP3, RIPOR1, TRPC4AP, EGLN2, MAFK, CTC1, TFIP11, TMBIM1, SLC7A5, LRRC75B, ANKZF1, STARD3, KIFC2, ZBTB17, CHMP1A, RILP, SH3GL1, MTCH1, PIAS4, DAPK3, DLGAP4, POLR2A, SUPT5H, POM121C, BAG6, PPP2R2D, FLNA
Column: 41590_2019_347_MOESM3_ESM.xlsx-Gene_symbols-m21_n

Genes (102): BPHL, WBP1, KRTCAP2, TNRC6A, CAPRIN2, BRI3BP, PMM2, ZNF251, ZNF345, KNOP1, ZNF778, GTF3C2, CUL7, TOP3B, HECTD4, LBHD1, CRTC3, ZNF577, INTS6L, UBE3C, ZNF154, ATAT1, ZNF236, PLCXD2, SUGP2, NGRN, DCAF1, TGFB3, TUT4, PCDHGC3, DDX42, TRAM2, YLPM1, ZNF623, PGBD1, ZNF544, NRBP2, EP400, GPATCH8, ZNF789, TRMT2B, KLHL3, CEP104, ZNF514, SOCS7, CCDC142, MAVS, ANKS6, BLTP2, ZNF875, RIMS3, ARHGEF9, QRICH1, PCDH9, TUBGCP4, TENM4, EDC4, WDR27, KPNA6, L3MBTL1, USP24, PRDM15, TBC1D16, PLEKHG7, ZNF490, ZNF860, MYO19, AHDC1, ZKSCAN2, RPRD2, ABHD6, ZNF26, C5orf63, TMEM25, UBE2G2, P2RY10, ZBED4, ZNF142, PCNX2, MTOR, UBAP1L, MYO18A, ZNF439, ZNF419, P4HTM, MKS1, TTC13, PPOX, ZNF211, ACTR8, EML6, ZBTB9, MTCL1, ZNF585B, ZNF571, OLFML2A, CCSER1, TDRKH, PAIP2B, ZCCHC4, CSNK2A3, SFXN2
Column: 41590_2019_347_MOESM3_ESM.xlsx-Gene_symbols-m22_n

Genes (65): TMED9, EPOP, CD4, TRPV2, PLOD3, MYDGF, TBL2, SDF2L1, HBEGF, CEBPA, ZNF385A, SDSL, CLEC10A, GPR35, HSPA8, TMSB10, CRELD2, TUBA1B, LGALS1, COLGALT1, HYOU1, CHN2, DLG4, SOCS1, CST3, CPVL, MRPL17, CLEC11A, NDUFA9, RANGAP1, TGFBI, SNAI1, SNCA, ITGA9, SDS, F13A1, PSMC4, TIFAB, TSPAN4, VASH1, MANF, RTL8C, C1orf54, GAS6, TTC38, SERPINB6, GAS2L1, ASGR1, ALDH2, SIGLEC11, CTSZ, GZMB, PROCR, LRMDA, RUFY4, PDGFB, CD33, LCMT1, STAB1, P2RY6, SLC27A1, JOSD2, PPIB, ATP1A1, IGFBP7
Column: 41590_2019_347_MOESM3_ESM.xlsx-Gene_symbols-m23_n

Genes (745): VPS26C, RNF145, NEK6, MED12L, FAM91A1, RNASEL, CCSAP, RAPGEF2, RAB18, GPR155, NSMAF, WIPF2, SLFN11, NPEPPS, ATP11A, ZNF674, MPZL2, RNF146, FBXO38, ITPRIPL2, NCOA1, TOPORS, PLEKHB2, IL18R1, BCLAF3, VCAN, KLHL8, MAP4K4, VAV3, MPEG1, TP53INP1, CAPZA2, CYB5R4, LMBRD1, MAB21L3, GALC, CUL3, SSH1, ACTR3, QKI, RAB8B, RAB2A, ACER3, RESF1, TMEM33, ST3GAL6, KDM6A, BKGD, MBP, CYTIP, PIGX, ASAP1, MAP3K2, RNF13, SEC22B, FAM120A, CALML4, ERO1A, SUDS3, TMOD2, TMLHE, CREBBP, NCOA2, STS, TFEC, SLITRK4, AGO4, FAM241A, MAP2K4, NFE2L2, ME2, CCNL1, MSN, SERINC1, P4HA1, TMTC2, OSGIN2, ANTXR2, USP32, ATF7, CSF2RB, XRN2, MCU, RNF111, EXOC8, FGL2, MARF1, TDRD9, CNEP1R1, KPNA1, IFNGR1, CTDSP2, ARFGAP3, ASAP2, MAP3K20, FYB1, SAMSN1, ATF6, ARFIP1, KPNA4, PPP2R2A, FBN2, CD36, SUPT20H, CPD, RICTOR, TBC1D2B, ARK2N, KIAA0825, UPF2, UBXN2B, BRWD3, SLC36A1, OGFRL1, COPB2, PRUNE2, ZNF281, WSB1, WASHC2C, C6orf89, MFSD1, RMI1, SPATA13, SLC71A1, PPP1R12A, RAB27A, ST8SIA4, PKN2, OSBPL1A, ZMIZ1, SEC24D, ACVR1B, BAZ2B, TAGAP, SH2B3, SMPDL3A, LMTK2, CCNY, SMG7, RAB21, MDM2, SLC40A1, ADAM17, FCHO2, DOCK8, SORL1, CBL, SCN9A, SMCHD1, RSPH3, RAB11FIP1, PPM1D, SVIL, TJP2, RYBP, MTMR10, EVI2B, SLFN12, CKLF-CMTM1, IDI1, GNS, IKBIP, UBE2J1, SLC16A6, GNAQ, GPR107, KIDINS220, AHCTF1, SSH2, ELF2, BAZ1A, KIF1B, PRRG4, SULT1B1, ELMO2, PAPSS1, TLR1, KBTBD2, SNX18, DOCK2, NUP50, SOAT1, DPYD, UBQLN2, GDAP2, ELOVL5, HYCC2, IFNAR1, GLYR1, NIN, KBTBD7, SLC6A6, BACH1, NUP98, LGALS8, TOR1AIP1, SOS2, IDH1, TNFRSF10B, NOTCH2, ACAP2, HERC3, GPR141, ANKRD13A, RNF141, CLTC, GPR65, CREB5, TBC1D8, STK35, CCDC126, CEMIP2, STX12, TCF7L2, SPRY3, DICER1, KIF5B, SP1, CAB39, ZEB2, PPP3CA, PPTC7, HK2, NPTN, HORMAD1, ATP8B4, HIPK1, UBE2A, CLEC7A, FOXO3, TOP1, KRCC1, IRAK3, CTSS, PELI2, APC, RBM39, KLHL18, ATP9A, AP1G1, RCOR1, SF3B1, CDK19, TLE4, PRDM1, NUFIP2, DEGS1, EIF4E3, ATXN1, RHOQ, PLAGL1, PLA2G4A, CARD8, HAPSTR1, SLU7, SEL1L, SPPL2A, NHS, TBK1, UBE2B, BRAP, PTPRC, TET3, PDZD8, KAT6A, LPIN2, CYRIB, ZNF230, RRM2B, APAF1, RAB14, EXOC1, DPY19L3, USP10, KLHL12, TNPO3, IRS2, TAX1BP1, TMCC1, E2F3, RAB1A, HNMT, SCLT1, BMP2K, OXSR1, PELI1, NAIP, FAM8A1, SIK3, CDKN2B, ANKS1A, USP3, SLC12A6, ITPRID2, HSD17B11, PLXDC2, DCP2, CLIP1, LRRFIP1, PTEN, USP15, AKIRIN1, ABCA1, ATP11B, LPCAT2, WDFY2, TLR6, SPG11, SENP2, QTMAN, SNX1, STAM2, KDM3B, HIP1, CASS4, TLR4, RLIM, PHF20L1, GNAI3, PTPN12, ACP3, TXNRD1, CD302, NBPF10, GPBP1L1, CPNE8, STK3, BTBD10, FNDC3B, GASK1B, PLD1, UBE2D3, KDM1B, NFKB1, CYFIP1, RP2, SLC24A4, XRCC4, ERLIN1, USP9X, ASAH1, CR1, CSGALNACT2, STOM, ZNF267, LAMTOR3, MICAL2, WAC, PRKAR1A, DGKG, PPM1A, BICD2, CLEC12B, ZNF117, POLD3, KDM2A, LYZ, BIRC2, MTMR4, MTF1, MYO10, FBXL5, DPH3, IPMK, TMEM165, PGM2, TUT7, DYNC1LI1, APLP2, ZNF486, BLTP3B, TMEM144, STARD8, LONRF3, PTP4A1, EVI2A, FHIP2A, IRAK2, CHSY1, FRY, RAB5A, DDX59, ATP6V1C1, MIER1, EVI5, LBR, SLCO4C1, FEM1C, VCPKMT, MON1B, PRDX3, TACC1, CAPZA1, DNAAF9, IGF1R, MILR1, CXorf38, GLIPR1, PJA2, ZNF333, IQGAP2, PPP3R1, SAP30L, LAMP2, RNF169, RNF217, MARCKS, LARP4B, SLC71A2, SP3, SPAG9, SPTLC1, AMD1, ZNF592, YIPF4, VPS8, BROX, AGFG1, CNBP, YIPF6, KCNJ2, ADAM9, OGA, UBE2W, PTGS2, FLI1, DHX8, HNRNPH2, KLF6, DNAJC13, FRMD4B, NBN, TPP1, ARPC5, RC3H1, MOB1A, FBXO33, HGF, TFG, ACTR2, MTPN, SNX3, GABRR2, SHTN1, ERGIC2, SNX10, ZNF143, SBF2, BCL10, BNIP3L, AREL1, CORO1C, NUP58, FAM120AOS, PTBP3, PTPRE, NMNAT1, CERT1, RAD23B, PPP1R15B, RHOU, FMNL2, SNX13, FAR2, ZNF106, AFF1, JKAMP, MGAM2, MEF2A, TET2, ZBTB18, GOLM2, UBE2D1, TMEM170B, LYST, RCBTB2, GNB4, HINT3, MAML1, SGMS2, GOLGA2, CREBRF, ITSN2, MBOAT1, RBMS1, TMEM167A, LPGAT1, FAR1, AZI2, ASB8, TGFBR2, DSE, AMPD3, ASPH, ABI1, CRNKL1, HBP1, PPFIA1, CHMP3, DNAJC3, POC1B, RAB10, ZSWIM6, ATXN7, TGFBR1, CYBB, PRDM5, CCR2, PXK, ABHD3, VTI1A, IVNS1ABP, CLMN, UBA3, HACD4, USP25, IDS, PARP8, LRRK1, SPART, SLC35A5, CLK1, HERPUD2, BNIP2, JMJD1C, HMGCR, EP300, RAP2C, RTN4, NEDD9, ZFP36L1, LATS2, ITM2B, EXOC6, IRAK4, MAP3K5, OSBPL11, SLC22A15, CMTM1, ERICH1, JAK2, IQGAP1, B3GNT5, MAN1A1, SLC31A1, LRRK2, MEGF9, CREG1, SNAP23, MYLIP, RFFL, PIAS1, RBPJ, S1PR3, TOR1AIP2, ARRDC3, P2RX7, PPP1R21, MAN2A2, PFKFB2, SESTD1, PSME3, RAP1A, MMADHC, BECN1, CTSC, NFKBIZ, SELENOT, STX7, SLC8A1, SERINC3, NABP1, BBIP1, SHOC2, ADAM10, KCTD12, ACSL4, DLC1, NBR1, VCPIP1, TGOLN2, CCPG1, NCOA4, YTHDF3, C4orf33, MAML3, EIF4G3, GALNT3, GAB1, ARID4A, CD58, TUBGCP3, PPP2R5A, MCTP1, DDIAS, TLR8, AKAP13, WTAP, MED12, RHOT1, KLF7, HIF1A, TMX4, PRKCB, BCL2L11, GOLGA7, ST6GALNAC3, ZDHHC5, CASP8, MAPK1, NSUN3, ATP2B4, TAB2, GSK3B, CMIP, MTHFD2, WDR26, ARRDC4, STARD3NL, WIPF1, CMTM6, HDAC4, CPEB2, CDC50A, PPP1R3D, MOSPD2, LONRF1, BRCA1, IGF2R, DAPK1, CTBS, TM9SF2, CDKL5, EGLN1, SAMD8, RAB33B, LPP, HNRNPK, FGD4, DOCK5, ATP6V1A, DOCK4, DUSP18, NT5C2, BAZ2A, ZFYVE16, ZNF354A, ACSL3, MBD4, TIPARP, ERI1, DIP2B, RIPOR2, KATNBL1, STXBP3, PIGB, TM6SF1, ZNF697, ZNF429, PAK2, SKAP2, CACUL1, NAB1, ABHD2, RIT1, CYP1B1, TEP1, LIPN, APH1B, AFTPH, MCMBP, PICALM, SNX6, CD93, HECW2, FAM151B, KLHL5, AKAP10, PDE4B, DMXL2, CD44, WDFY3, SPOPL, GPR160, TANK, STK38L, TSPAN2, IL1RAP, NHSL2, DDX3X, RPGR, MKLN1, JAG1, CLK4, FNIP1, TMEM154, ZNF350, SLK, ZBTB34, UBR2, FGD2, RASSF3, TRIP12, TNS3, HADHB, PCNX1, PLXNC1, ABITRAM, TMEM167B, LEPROT, EPG5, DCTN4, KIAA0232, CAST, YPEL5, ZFAND5, SETD7, CTNNB1, TRIQK, CPEB3, DHTKD1, CRK, XRN1, GNA13, CPEB4, CHMP2B, RASSF5, NFIC, BOD1L1, RGS18, DUSP6, CELF2, HNRNPH3, SDCBP, CD46, LCP2, AGTPBP1, TMEM185B, COQ10B, HIPK3, C9orf72, BMAL1, CHUK, KDM7A, ZC3H11A
Column: 41590_2019_347_MOESM3_ESM.xlsx-Gene_symbols-neut1_b

Genes (447): STX3, PPM1F, P2RX1, MNT, CCNJL, EXTL3, FOSL2, CXCL1, PFKFB3, FCAR, NPL, CSF3R, DRAM1, ZC3H12A, CASP5, NOTCH1, TRIM25, NATD1, KCTD21, ARHGEF11, AVIL, IGSF6, ALPK3, CSF2RA, NIBAN1, GPR27, FCGR3B, ABHD5, ITPRIP, CAMTA2, RBM5, RBM47, UPF1, IKBKG, SH3GLB1, ALPK1, RAB31, TMEM45B, ZNF746, SEC14L1, EPHB1, DHX34, PHF21A, P2RY13, UBN1, KDM5C, ADGRE2, ETS2, ABR, AGO2, TTLL4, ADCY4, GPCPD1, BTG2, CEACAM4, KCND1, GBA2, ZNF384, RIPK3, NDE1, GAB2, TREML2, SIRPB2, INSC, BMX, BIN2, ACSL1, MNDA, MPZL1, MAST3, FHIP1B, CASC3, SIRPD, ADGRE3, RASSF2, SLC16A5, CLEC12A, H3C4, PYGM, ALDH1A2, PCYT1A, KCNJ15, GRB10, C5AR2, TRIB1, MANSC1, TRPM6, IL1B, TNFAIP2, SLC25A44, SLC22A4, CFAP58, ACTN1, TESK2, ITGAX, ARF3, OSBPL2, ACSS3, ABHD16A, TMEM71, GAB3, FAM53C, STK40, IRAG1, MYBPC3, CEP19, ARID3B, PIK3R5, INHBB, VMP1, VDR, BEST1, RRAGD, ZNF652, ST6GALNAC2, TBC1D30, H3-3A, DENND5A, ARHGAP25, CAMK2G, TMEM164, SRGN, SIPA1L2, TNFRSF9, CXCR2, SOD2, GPAT3, MYD88, CCNDBP1, NLRP6, CYRIA, IRF2BPL, STAT3, CDC42EP3, LRCH4, CRISPLD2, CYP4F3, EPS15L1, GAS7, TG, BICDL2, GK, ARHGEF2, TLR9, PLCB2, IL17RA, IL13RA1, NOD2, C1RL, COL7A1, H2AC6, H2AC7, SLC15A4, SAMD4B, PNRC1, PROK2, INPPL1, SH3BP2, SLC45A4, SUSD6, LILRA1, HSDL2, RUNDC1, LIN7A, FAM219A, WWC3, ATP6V1B2, C10orf105, USP19, SNN, RALGAPA2, ZSWIM8, ABCC2, DNM2, ENTPD1, KIF3C, C2orf68, OMG, ZNF516, PPP4R1, FBXO9, FAM174A, RAP1GAP2, ACOX1, PLCG2, TLN1, MAP3K3, APOBEC3A, FPR2, SIGLEC5, TBC1D14, PANX2, WLS, SIPA1L1, BCL6, SEMA4D, KCNE1, RNF144B, ELL, PHLPP1, MXD1, ERF, KIAA0040, LMTK1, FBXL13, C4BPA, NR6A1, CD55, MEFV, INPP5D, PREX1, ZFAND3, BTBD19, STEAP4, SYK, EFCAB12, ADPGK, TYK2, CALCOCO1, TECPR2, ZNF710, IRAG2, MARK2, ATP7B, DGLUCY, ACTN4, CTBP2, MAPK13, MAK, MCL1, HAL, SLC37A3, CPQ, WASF2, STAT5B, CFLAR, IL18RAP, TLR2, PCGF3, LRRFIP2, RAB5B, SLC2A3, RAF1, BCORL1, RASGRP4, RERE, NUMB, ERGIC1, KHNYN, PPP1R3B, CARD6, NRBF2, AP5B1, IL6R, SIRPB1, JAK3, HPSE, PECAM1, CACNA1E, TOP3A, HRH2, PGS1, N4BP1, REPS2, SEMA3B, PRDM8, ZNF687, IL1R1, IRF9, SIGLEC9, CHFR, SLC49A4, MANBA, SMAP2, BTN2A1, KIF13A, PNPLA1, TIMP2, IFRD1, MGAM, PBX2, INTS3, ARHGAP19, TGFA, RGL2, KDM4B, CWC25, NDST1, NACC2, TSHZ3, SLC9D1, CEP63, DENND3, ATG16L2, MBOAT2, IFNAR2, SLC44A2, FOXO4, PSEN1, LRRC4, CDC42SE1, ARL11, RNF24, TNFSF14, KLHL21, MATCAP1, STAT6, AQP9, TMEM260, FOS, MPPE1, CHST15, LOXHD1, NUAK2, MYO9B, LYN, MINDY1, ARID3A, DVL3, ELF4, NRN1, KATNIP, QPCT, MPZL3, ORAI2, TDP2, GIT2, STX16, GNG10, GLUL, MME, GMIP, MICAL2, NSUN7, GABARAPL1, NAMPT, CFAP92, CEP295NL, ANXA3, LSMEM1, CPSF7, LILRB3, TLR5, DNAJB6, INKA2, TMCC3, AOC2, FKBP9, ZNF586, NBEAL2, F2RL1, LRRN1, DSC2, SLC9A8, B4GALT5, PIK3CD, LCP1, NT5DC4, TIAM2, NDEL1, TLE3, ARAP3, GALNS, TRIM9, BTN3A1, TNFRSF10C, RAPGEFL1, CCDC17, BRD8, C5AR1, AOC3, CDS2, VNN1, MICAL1, PHKA2, TBL1X, PHTF1, FCGR2A, RNF149, TOX4, MTMR3, USP4, ZNF185, MSL3, KLHL2, GCA, ZXDC, CPPED1, PADI2, RNF31, TMEM121B, HEBP2, TMEM252, GK3, MCTP2, THBD, ZNF646, KIAA0513, SRPK1, MSL1, LASP1, MAFG, MAPK14, DEF8, ULK1, DCAF4L1, MAP3K8, PIP4P2, RSRP1, RALBP1, KCNE3, ARHGAP26, SNX27, OTX1, PHF12, ZBTB47, CCDC30, H2BC18, ZDHHC18, FHDC1, KDM6B, DENND4B, MIDN, PTPRJ, F5, PISD, TNRC18, NTNG2, HHEX, ARHGAP27, MAU2, LYVE1, VNN2, CLEC1A, NLGN3, IQSEC1, SLC26A8, GARIN1A, CSAD, CHST11, CD300LD, TMEM43, LGALSL, CHMP1B, LOC400499, MBD6, KIAA0319
Column: 41590_2019_347_MOESM3_ESM.xlsx-Gene_symbols-neut3_b

Genes (89): CASP1, CD300E, LMO2, RUFY4, APOL2, RBCK1, CALCOCO2, IL27, LYRM1, TNFAIP6, UNC93B1, BATF2, TRAFD1, ERP44, GADD45B, PSMB9, IRF5, GTPBP1, APOL1, TCN2, SNX20, CCRL2, IL15RA, ADAP2, ETV6, SCARF1, LMNB1, NAGK, PLEK, CIMAP1B, TNFSF10, ZBP1, LYSMD2, DENND1A, MX2, RSPH9, STX11, HSH2D, ACOT9, BTK, CD59, AIM2, SHISA5, DUSP3, POLB, DRC8, TMEM140, UBE2L6, CASP4, GBP2, NMI, TAP1, HTATIP2, GTPBP2, FCGR1A, IFITM3, MOB3C, SCO2, MLKL, RHBDF2, CSRNP1, PANK2, TYMP, PML, DHRS9, IL1RN, FBXO6, GORASP1, CLEC2B, DYNLT1, CIRSR, EXOC3L1, SAT1, IFITM1, TMEM150B, FCGR3A, RIPK1, ATG3, LACTB, SECTM1, IRF1, PSMB8, WSB2, DNAJA1, TOR1A, TRIM21, SERPING1, IRF7, MTMR11
Column: 41590_2019_347_MOESM3_ESM.xlsx-Gene_symbols-neut4_b

Genes (669): BUD23, ANXA2R, TLE2, THADA, CMSS1, CD8A, RPS5, C12orf42, NPTXR, CHST10, FCRLA, OCIAD2, DDX28, FOXK2, PARP2, KDF1, IFRD2, SOD1, TCL1A, ACOT4, JMJD8, GZMM, C1QBP, SELENOM, RPS2, METTL23, CENPV, SIRPG, TFB1M, BLOC1S4, RPS19, RRP8, CRIP2, RPS6, QPCTL, FAM162A, POMGNT2, FCER2, PPP1R3F, MYC, RPS8, TRAPPC2L, MAGED1, ANKRD16, DCTPP1, PLEKHB1, GIMAP5, IFT38, IRF2BP1, ELAC1, VMA22, IFT22, RAB40B, PARP16, SSBP3, FBXO31, ZNF786, TAMALIN, REXO2, CCDC34, ZNF607, DEXI, RMDN3, RPL8, MRPS14, AVPI1, SNRPN, AACS, DRC2, PRMT1, GPR55, NDRG2, SSTR3, PRDX2, DCAF4, ORMDL3, SNTA1, MARCKSL1, APBB1, RPUSD4, SERGEF, PDCD5, RPL5, DUSP2, TCTN3, NOPCHAP1, DNASE1L3, STMN1, RPL38, EPHA1, PASK, TMEM223, ZC3HC1, PDE9A, RPS25, SHMT2, CDCA7L, SKAP1, BLMH, XTBD1, GNL1, NMRAL1, CCNB1IP1, SERPINF1, GAMT, TMEM177, FBXO2, SAE1, MACROH2A2, RPS13, MFNG, C22orf39, CD52, PLD4, AFG3L2, ITGB7, MAGEH1, NEIL2, ERG28, PIK3IP1, CXXC5, HMCES, PRXL2A, UTP4, ANXA6, NOB1, UBE3D, SMIM19, MACROD1, RPLP1, RPL37A, MRPS26, DHRS3, EFNA1, CBR3, ATP6V0E2, PABPC4, SIT1, THYN1, IFT46, WDR54, KANK3, RACK1, HACL2, EXOSC7, NAXD, TMEM106C, CHCHD6, RPL18, RPL7A, ZNF554, SHF, FBXL16, GOT1, ACO1, DHODH, TLE5, MATK, MCM3, RPS29, RPS21, GCDH, LDHB, ZNF773, CD79A, PATZ1, FBLN5, TXNRD3, OLFM2, LTA, DCAKD, CHMP7, TMIGD2, ECI2, ADSL, GIPC3, PEBP1, DMAC1, RPL10, CTSF, SEC22A, ACSS1, NOL9, TRUB2, ERAL1, EXOSC2, DHCR7, SAAL1, CD83, CDPF1, RPL32, CHCHD3, CHI3L2, TCOF1, ARHGEF4, RPL34, PPT2, PA2G4, RANGRF, UBQLN4, FBXW4, RPS18, IMPDH2, ODF2, RHOF, CREB3L4, NDUFA10, NONO, ZNF575, CD3E, DAP3, SLC43A1, PPIE, MMP11, JOSD1, RPL13A, GTF3A, MEOX1, TECR, VEGFB, GPA33, MRM1, MEI1, CCDC28B, C2orf81, MAGEF1, HDAC1, TTLL1, KLHL25, RPL11, ZNF777, FBL, SNRNP40, UQCC2, RFC4, REXO4, BDH1, CRB3, GAREM2, RUVBL1, PHLDB3, DCP1B, EEF2, ZC4H2, ARL4D, NOP56, SIRT4, RPL36, PYCR2, DTX1, AGFG2, SPOCK2, THAP7, TCTN2, ZNF764, LSR, RHOH, WRNIP1, SLC25A4, RPS3A, RPL27, ALKBH2, PDCL3, TRIM65, FAAH2, PCID2, RTN4R, TIPE1, RPL31, PDHA1, RPL4, LCK, FAM241B, KCNG1, RPS3, CYB5A, IL21R, RPL35A, GRAP2, ERI3, MPI, ADARB1, GOT2, TRAF3IP2, CD7, ZNF395, MAD1L1, CCNI2, MMAB, REG4, MRTO4, SLC25A25, ZNF563, SLC41A3, FOXP3, POLR1E, EIF3F, NAB2, NCKIPSD, HSD17B8, BOD1, CD2, FXN, ZNF212, ZNF343, RRP9, LYPD3, RFTN1, SLC25A26, LIPE, NOS3, GIPC1, EXOSC5, SKIC8, NOP14, CCDC102A, SNRPD2, CA11, TUBB4A, RAD51C, ZNF544, PXMP2, CTSW, ZNF526, AP5S1, RPS27, TGIF1, GJC2, URGCP, MORN4, PITPNC1, TCEAL3, ZNF232, HABP4, RPL3, RPL37, PPAN, ADCK2, NVL, NIF3L1, UBE2I, TPT1, SOX8, MKS1, ZSCAN21, CFAP68, IL32, AEBP1, SSRP1, RNF8, PCED1B, ILKAP, WNT7A, NOG, CTPS1, TRAPPC6A, PNOC, NIPSNAP1, ATIC, HDHD3, VPS51, DDB1, TRMT61A, NLE1, SMYD5, EIF2B1, MZT2B, PCYT2, GEMIN4, BCAT2, SLAMF1, DPH5, MAGED2, ZNF48, RPL23, IMP3, BDH2, PLLP, RPL30, MTUS1, TSSK6, CDIP1, JMJD4, RPL12, SUPT3H, SYNPO, NCR3, CLMB, MAN1C1, LAS1L, WDR74, GPN2, DHRS11, IKBKE, SACK1G, ANKH, ZNF71, RPS20, CD79B, RPL13, FAM50B, SAYSD1, RPL10A, GRAP, APBA2, KRT18, DIS3L2, MRPS17, TBXA2R, SFT2D3, FAHD2B, RPL35, HIRIP3, THRA, RPL14, CYREN, LMNB2, NFATC1, RBM3, MRPL48, SAMM50, TMEM25, AQP3, CSTPP1, IMP4, MTA3, PRKAR1B, C12orf57, PPP5C, EEF1A1, DUS3L, RAD51D, ANKS6, CCDC127, IL23A, ZNF329, FCGBP, STPG1, FTSJ1, MXRA8, ATG9B, NAP1L4, PJA1, ZNF530, SUPV3L1, ELAC2, FBLN7, PDE6B, CFAP20, DKC1, PRR3, EIF2D, RGCC, RPL27A, ATRIP, CD27, CDK4, RPS7, BAG3, TMEM8B, ID3, PSD, ZBTB9, LIAS, TCEA3, PXMP4, RUNX3, TCF19, SEMA4F, ZCCHC3, CLYBL, MRPS9, PPIA, APEX1, GRWD1, N4BP3, KCNMB4, GLOD4, EPHX2, FARS2, SMIM10L1, GPX7, RPUSD2, RNF220, DDX31, TAMM41, CDCA4, PRXL2B, ZNF584, CD247, DNAJA3, ZNF683, CD6, POLR3H, ADGRL1, RPL15, CYB561A3, CD3D, DENND2D, LETMD1, GNG7, KDM1A, CNPY4, RPS27A, COX19, PKIG, BEX2, HSP90AB1, USE1, TRABD2A, RPIA, DUSP14, WDR77, SMYD3, MRPL9, ZNF416, LYRM4, LBH, RPSA, RPL23A, ZNF239, NOP53, RHOBTB2, RPL6, MAL, SALL2, PACSIN1, TOP6BL, PLPP1, HNRNPA0, FANCC, MAPDA, RPS4X, RAB33A, ZNF671, PRPF19, SHISAL2A, CXCR5, PDK2, POLR1C, PCBP4, NSMCE4A, EPS8L2, NOSIP, NT5C3B, SPINK2, RPS16, LY9, DBP, RPLP0, BLK, CD19, SUV39H1, PIGU, ZNF502, BCL7A, DNPH1, FCMR, BEND5, NF2, RIOX1, RPS23, NRSN2, TAB1, TMEM204, USP5, ZNF3, MECR, TFAP4, RPLP2, C3orf18, NIT2, UXT, POP5, RBFA, CXCR3, DUSP8, MRPL49, TTC9, SETMAR, MRPL45, CFAP36, SH2D2A, FBLN2, EEF1B2, PHGDH, CTU2, SPIB, CCDC106, CD8B, KDM8, RPS17, L3MBTL2, TRIM47, SUSD3, NHLRC4, AEN, ELP6, ZNF853, THAP11, DBNDD1, CNOT9, POLD2, SLC25A38, TMEM203, UBASH3A, ITGA3, ABHD14A, TATDN2, HID1, DLST, COL6A2, GEMIN8, SARDH, ZFP41, SLC27A5, NR2C2AP, RBM15B, NQO1, RPS14, CUTA, CD5, NXT1, ABHD14B, PRRT1, SLA2, CCT3, C19orf44, CASTOR1, RPL19, PMEPA1, HINT1, LMTK3, RPL29, HGH1, PPIH, MRPS6, TEF, CCR7, SLC25A17, UROS, ARFIP2, BOLA1, GRHPR, GLS2, PYCR3, RTKN, ALDOC, NUDCD3, THEM6, DPH2, KAT14, BIN1, NPM3, CD22, DLG3, LPAR5, AKR1B1, ACTR5, ESYT1, NR1D1, WDR46, INTS9, RPL24, BCAS4, TWNK, B4GAT1, SNAP47, ZNF837
Column: 41590_2019_347_MOESM3_ESM.xlsx-Gene_symbols-lymp1_b

Genes (212): BCL2, LRIG1, TRIB2, DPP4, SLC41A1, HLCS, RAD18, ZNF26, LARS1, ZNF175, MARS2, ZNF831, PHF10, PRKACB, UTP15, OSGEPL1, HMG20A, RPAP2, EXPH5, ZNF813, RBMX, STK39, ALKBH8, MDN1, DENND11, DDHD2, ZNF470, OXNAD1, TNRC6C, ZNF566, LRATD2, BCKDHB, NIPAL3, SPTBN1, SLC38A1, ALG9, TXK, ZBTB14, ZNF33B, MCC, DGKE, DCAF1, KLF12, TRAT1, LIMA1, SLC9B2, SLC25A15, SH3YL1, ALDH5A1, MGAT4A, ZNF134, ZNF320, NR3C2, FCRL3, ZNF827, ATXN7L3B, ZNF599, LIG3, PTPDC1, ZNF354C, PPP1R16B, UTP20, CEP41, CD96, ZFYVE9, VSIG1, AIRIM, KIFBP, RGMB, SLC39A14, EXOC6B, TRMT11, MSI2, SYTL2, YLPM1, ZNF391, SPEF2, FOXO1, NRCAM, CBLB, CCDC66, TUBGCP5, ZFP62, ETS1, EPM2A, ZNF75A, UTP25, BCL9, SFXN1, RASGRF2, IL7R, POLR1B, RBL1, PAIP2B, CD28, GABPB2, MCCC2, PTPN4, CDC23, ABLIM1, ZSCAN26, KICS2, RFC1, ZNF585B, SDR42E1, HSF5, TARBP1, ZBTB5, ZC3H14, NELL2, ZNF275, ABI2, ZFP90, ZNF568, ELP1, DZIP3, CHIC1, MTBP, METAP1, GPR183, CROT, ACSL6, ZNF10, ZNF540, IPO9, CDON, ZNF549, VANGL1, PDE7A, AAK1, LMO7, EXTL2, ABCB1, DROSHA, CDK6, ZNF84, CEP68, CEP78, CLEC2D, ACADSB, ARHGEF9, FAM120C, ITK, EIF4A2, TNIK, SLC16A10, TRAF5, PTPRK, CEP290, RIC8B, RNMT, IL2RA, MAP3K9, RCAN3, GCNT4, NFATC2, RRP1B, MAGEE1, NKRF, AK3, TSTD2, ZNF570, CAMK4, CBX5, DOCK9, CA5B, PTCD3, TSPYL1, EPHA4, ZNF280B, HEATR1, TTC3, CCDC141, SIDT1, ZHX3, METTL8, ZNF571, WDR43, ITGA6, S1PR1, RASGRP1, PIK3C2B, EDAR, AMIGO2, AKT3, NT5E, SLAIN1, BTRC, CCL28, IARS1, ZBTB25, SFMBT1, UBFD1, ERMP1, RTTN, ANKEF1, ZBTB24, PRKCA, DYRK2, ZNF527, UBA5, DUSP16, CD40LG, TSHZ2, MID2, GCSAM, BACH2, FBXO21, ZNF850, ZC3H8, CASK, HLTF
Column: 41590_2019_347_MOESM3_ESM.xlsx-Gene_symbols-lymp3_b

Genes (124): QTRT1, PTPN7, CCDC57, LLGL2, CFAP410, TIMM44, CNTROB, LMF1, DVL1, MMS19, UCKL1, GTPBP3, MTA1, COL6A1, DGCR8, EPHB6, PACS2, KIF22, FASTKD4, TSEN54, LARGE2, THOP1, TRAF3IP3, VARS2, BRD9, TARBP2, CSNK1E, ANKS3, WDR6, LZTS2, ZNF775, SAMD1, NCAPH2, EVL, LRRC14, CROCC, ZNF783, SLC2A4RG, FBXO44, PBX4, LIG1, TNK1, LTBP3, HIP1R, IFT140, POLR2H, EIF2B5, ANAPC5, FANCG, NOP2, SH2D3A, BTBD6, KLHL22, GTPBP6, PGAP3, HAPLN3, PRMT7, RUSF1, RABEP2, LTBP4, KCNN4, OSBPL7, POMT1, MCM7, DRG2, TMEM134, MUTYH, MSTO1, NDUFV1, POLRMT, STMN3, TRAF4, DDX51, KLC2, KRI1, USP20, DUS1L, GATD1, COPS7B, TMC8, ENTR1, PSMG4, PORCN, RASAL3, ACTR1B, COQ10A, FBF1, SIGIRR, PRPF40B, P2RY11, NELFCD, RING1, TYSND1, ACBD4, CACTIN, FXYD7, PYGO2, VILL, COQ4, SIRT3, ZNF875, DTX3, LRRC45, SLC29A2, ZMYND19, ST6GALNAC6, XYLT2, SPOUT1, HAGHL, ZAP70, TRAP1, ZNF414, TREX2, PUS1, GOLGA7B, CRTC1, IGSF8, LRRC56, KLHDC4, TMEM42, NSMF, SDR39U1, RSAD1, ZNF263
Column: 41590_2019_347_MOESM3_ESM.xlsx-Gene_symbols-lymp4_b

Genes (82): BICDL1, RNF157, CAD, GATA3, ZNF74, URB1, MADD, MYBBP1A, DDX19A, ZNF500, SLC25A23, PPRC1, KDM2B, NOL6, CERK, TRIM68, RBM19, DNMT1, DCHS1, NUP188, CDC42BPG, CYFIP2, DNAAF5, GGA2, POLR1A, RPTOR, EEIG1, XPO5, JADE2, FLNB, PRAG1, PCNT, TCF7, CRTC3, MORC4, ILF3, PITPNM2, CCDC85C, PPP1R13B, SBK1, PDCD11, HSPG2, BCL9L, HMGXB3, TARS2, RTL10, FASN, POLR3A, PRRC2B, GOLGA3, CLSTN1, ZNF696, CARD11, PIP4K2B, BRD3OS, AHDC1, IVD, LLGL1, SNPH, NUMA1, NUP210, IBA57, ATP1A3, AKAP1, TESPA1, CNOT12, TRIM35, IFFO2, EXOSC10, LSG1, PITRM1, OBSCN, TRMT44, AMIGO1, CEP250, SPTAN1, PFAS, GCN1, SCMH1, RASA3, VPS11, BAHD1
Column: 41590_2019_347_MOESM3_ESM.xlsx-Gene_symbols-lymp5_b

Paper: PMC6472965 (part 10 of 12)
